Paper: PMC9756499
Source: Rummagene, which extracts columns of genes from supplementary tables. Genes are given as human symbols even where the study used another organism, and not in the table's order.

Column: 13045_2022_1388_MOESM4_ESM.xlsx-Table_S15-Differentially_expressed_genes_regulated_by_tRF-3022b-knockdown_in_HCT116_cells_q-value_0_05_fold_change_2_or_fold_change_0_5
Caption: receptor signaling pathway, and ribosome biogenesis in eukaryotes (Fig. 1b, c and Additional file **4**)  Additional file 4. Table S7: Gene expression levels in CRC tissues and matching adjacent normal tissues. Table S8: Gene set enrichment analysis (GSEA) of differentially expressed genes in CRC tissues and matching adjacent normal tissues. Table S9: List of 33 differentially expressed tRFs in CRC tissues and matching adjacent normal tissues. Table S10: List of 25 differentially expressed tRFs in plasma exosomes from CRC patients and HCs. Table S11: Gene expression levels of high tRF_group and low tRF_group in tissues. Table S12: Gene set enrichment analysis (GSEA) of differentially expressed genes of high tRF_group and low tRF_group in tissues. Table S13: Gene expression levels of high tRF_group and low tRF_group in plasma exosomes. Table S14: Gene set enrichment analysis (GSEA) of differentially expressed genes of high tRF_group and low tRF_group in plasma exosomes. Table S15: Differentially expressed genes regulated by tRF-3022b-knockdown in HCT116 cells (q-value < 0.05, fold change > 2, or fold change < 0.5). Table S16: KEGG analysis of DEGs in tRF-3022b-knockdown and control cells. Table S17: IPA pathway enrichment analysis of differentially expressed genes in tRF-3022b-knockdown and control cells. Table S18: Band 1 mass spectrometry results. Table S19: Band 2 mass spectrometry results. Table S20: Band 3 mass spectrometry results
Genes (564): IFFO1 FLRT1 AKAP4 CCDC144A RAPSN CARD9 HPGD MGARP C6orf52 ZNF469 CGAS OR4D1 APOL6 CFP BCAT1 DLK2 ITGA10 FBXW10 NUTM2E BLNK CEACAM16 TEX29 FAM180B SCN2B NAT16 MSRB3 LOXHD1 ANXA8 CLEC18B ZNF439 RNF148 TCAP ARMS2 UCP3 ZNF461 ZSCAN10 ALPK3 AVIL PYGM APOE CLEC18A KATNAL2 NT5DC4 DMRTA2 VAMP7 PDE4C CDH16 ZNF528 FAT2 ADAMTSL3 FSCN3 SPIB AKAP5 GRM2 SPP1 ZNF425 PKLR FGF8 COL16A1 IL1RN ABCA12 LURAP1L C2orf66 DCST2 DLL3 SERPINB2 COL4A1 SHLD1 SPEM2 NLRP7 DRC7 RETSAT EDA2R MPP4 SV2A AMPD1 TM6SF2 GABBR2 EPHA8 DNASE1L2 OR51B2 MB SKOR1 MYLK3 SBSN RPA4 MGAM VILL GPR50 SNAI3 LOC400499 FBLL1 PRR18 GRK1 CYP21A2 MYO1G GOLGA8N FBXW10B TOMM34 GPT C4A ANPEP OPN5 HOXD3 FGF18 CATSPER4 MATN4 RAB34 LRRC43 CFAP70 IL33R KCNE4 FAM177B LMAN1L CPXM2 CGNL1 HHATL BNIPL NBPF14 ZNF705A ADHFE1 GPRASP1 RSPH10B LHX3 TCERG1L SLA2 FOXD4L4 HHIPL2 BTK GLI2 TDRD5 TPH1 SSUH2 AMY2B WFIKKN2 ADRA2A PLCD4 FGF11 TENM4 ZNF391 DCAF4L1 MAP7D2 TERB1 GPBAR1 MYH11 SLC26A7 NUTM2B MPO PTPN22 MUC16 SACK1E CEL MDM2 HOXC10 TRPM6 THSD1 DOCK10 EFNA5 SPOCK2 KRT4 WDR86 SPATA6L PPIL6 NWD1 KLHDC7A WNK4 TMPRSS11E CETP FOXD4L6 SEPTIN12 LCT ITGB7 FOXD4L1 LPXN DCDC2B FRZB SLC22A14 MYBPC3 LEKR1 TPH2 SORCS2 TMPRSS9 ASTN1 LGALS9 FAM124B CCDC106 ASB11 CXCL3 ITGAM SPEM1 CAGE1 TUBB1 QRICH2 GOLGA6A TMEM151B CDO1 TMEM145 ANK1 HCLS1 IL20RB DDIT3 GDF15 CHRNA10 GARIN1A CMYA5 GPR75 NPIPB6 PPP1R27 AIPL1 REELD1 LRRN4CL C1QTNF9 CLDN11 ANKRD31 CATSPERT PTPRT ALLC ZNF750 IGSF11 SPDYA DDR2 DNAH10 FGD5 EDAR ADAM32 TSSK1B HK3 SLC5A11 NPC1L1 ESPNL GPR25 BST1 SLC44A5 BFSP2 TMC1 ABCA4 RHOBTB3 MC5R CNFN RSPH9 CRISPLD2 SNAI2 PHKG1 ADAM8 CCDC62 IL31RA SAXO2 SYT16 NCCRP1 PPEF2 VWA3A SERPINC1 MYRFL NPIPB11 TAS2R5 NPIPB15 ZNF560 AKT3 ERAP2 CFAP251 ACTA1 LRIT3 NPIPB2 CCDC17 TOGARAM2 LRTM3 GRIN2C ZPLD1 C4orf54 APOA1 TSPOAP1 GCM1 LEFTY2 EBI3 SSTR3 PCED1A AOX1 CTAGE4 TMED6 SLC22A4 TMEM119 IL17C GDPD2 TMEM88 TYW1B GARIN4 RASL12 HYDIN TNFSF14 SLC22A13 TNFRSF10C C8orf88 C17orf107 NLRC3 SLC4A1 ZNF280A SLC25A2 NDNF TAF1L RAB44 QNG1 LTA HAPLN4 PECAM1 ADCY10 NKPD1 IL13 MRC1 LGALS4 GKAP1 NECAB2 TP53I3 CTRL BICC1 OLFML3 SOX15 UBE2E2 FOXD4 VWCE MICAL1 C3orf62 NCKAP1L DOK3 SLC30A10 PTPRB LTBP2 SCUBE2 IRX6 SLC35D3 SULT1A4 SPATA32 ITLN2 CRACDL ACTL7B GABRR2 ABCA6 LAMA3 FSTL4 GRK7 NYAP2 CCDC154 IZUMO1 ZNF547 SLC5A10 MTNR1A MUSTN1 INHBC FCGBP MLH1 CA3 INPP5D CDHR1 SLC25A34 LYVE1 EID3 SLC7A9 ABCA1 TGM4 AOC3 EFCAB12 CEMIP ACRBP SPEM3 MMP19 MUC19 ARHGEF25 TSGA10IP HBA1 GCHFR LDHC KRT80 CCSAP LRRC37A3 ACTG2 ST8SIA5 PROM2 FER1L6 GOLGA6B RAB40AL RSPH4A CYP2C9 PLB1 CDNF SELPLG NUP210L HSF5 CCDC13 SLC25A18 CHD2 INKA2 GPR84 SLC3A1 HTRA4 CDH17 EXD1 ZNF79 ACTC1 TAT ADAM20 STPG4 CASS4 PROKR1 KLHL3 SLC6A12 FAM194C TTN TG C19orf38 NANOS3 MGAM2 C20orf204 LRRC15 TEKT2 NEXN ADCY8 MUC17 LRRC39 IMPG2 IGFL2 PGBDF LIMS4 KRT78 ADGRF4 SULF1 CUZD1 AKR1B10 GARIN1B FABP12 CFB CLEC3B ZNF763 LRRC37A2 IDI2 P2RX7 KLHL41 TMEM236 ZNF853 GNRH2 CGB8 SLC12A3 DSG4 SMIM24 CD226 RASIP1 GPR35 SCARF1 SLC44A4 HNF1A TMPRSS11A STAB1 ARHGAP9 SLX1B GPR68 FREM2 MYO1A BOLA2-SMG1P6 PLA2G4C GPR179 ARRDC4 AMZ1 HYAL1 RNF151 KLF1 CPN2 SEMA4A C4B SPTBN5 FXYD3 PLEKHS1 SAMD14 SLC35G5 MEI1 ABCA9 MILR1 TBR1 DNAH17 VWF ABCB4 ENG RASGRP3 WDR88 RSPO2 RRAD NACAD RSPH6A DRC5 PALM3 MYH2 GJD4 REN SOAT2 ZNF709 ARHGAP30 MYH3 CRYBB2 YBX2 SRRM5 HAL B3GNT6 SLC4A5 SHOX2 SLC17A8 OPALIN RORC ZNF432 SIM1 DUSP26 PTGER2 SMS KRT13 NELL2 ZNF404 PDE6G TMPRSS11F AGBL2 GALR3 CYP2C19 TAGLN3 NRIP3 ARMCX4 MAGEB3 LDHAL6A MYLK2 LRRC66 SERINC4 ISM2 FERMT3 CORIN GP5 HGFAC WFIKKN1 GCNA CEACAM1 CRX NEB ZNF546 SHISA7 ENPP2 CD79A SPDYE21 POU4F3 DGKI RASL10B BEST2 BEND2 ZMYM5 SACK1C PRTG MASP2 CD101 ARL9 PCDHGA2 SPATA31H1 ARMC2 DRC1 EPHX3 GZMM TMEM121B CYP2D6 CPO FOXD4L3 ATF3 N4BP2L1 MRGPRE

Column: 13045_2022_1388_MOESM4_ESM.xlsx-Table_S18-Unnamed_12
Genes (214): MRPL55 RPL11 HIGD1A NDUFB3 RPL37A INIP CCAR2 UTP14A RPS29 UQCRB RPL23A RPS2 RPS27 DDRGK1 COX6B1 MYCBP UQCRQ PTMS HNRNPH3 VAMP8 EMC6 PTRHD1 SEC61B RBM14 KGD4 SUPT4H1 UQCRH EEF1A1 ASDURF CHCHD1 MED11 HNRNPH1 SFPQ ELOC NDUFA13 ZNF185 S100A11 MACROH2A2 RPS27L RPS18 RIDA NDUFB2 CCDC167 H2BC21 GLRX5 LAMTOR1 RPL7A ACTB TUBB COX5B TIMM10 TJP2 HNRNPM RPL7 RPL36 FLNA ZNF878 SH3BGRL2 TIMM8A COX6A1 RPS25 NOLC1 TXNDC17 FAM241B RPL24 MRPL51 PFN2 ATP6V1F MTPN COX16 MYL6 LTF S100A14 LSM7 L1CAM HNRNPF LAMTOR3 HSPE1 RPS12 RPL13 LGALS1 ERH RYR2 CBX3 H2BC18 SEC11A HNRNPU C12orf57 EEF2 DSC2 SLIRP ALB NKX3-2 NDUFA5 STX5 TRMT112 ANAPC16 COX4I1 LYRM4 RPS23 LIMA1 MCM3 FAM162A NUP93 DDT H2AC20 EIF4A1 PFN1 MIF DES SH3BGRL3 RPL8 COA3 DNAJC19 RPP14 F5 PHF5A NUCLEOLIN VAPA RPL4 TES MRPS6 PKM CAPZA2 ENO1 RPS20 RPS6 MT-CO2 WDR36 GAPDH NDUFS6 RPS15A HSP90AB1 HSPA5 TBCE RPL22L1 FBLL1 TUBA1A ISCA2 SERBP1 IGLL5 RPL34 RPS27A GTF2A2 CFL1 ERG28 PLEC FDX1 NDUFB5 EIF1 BAZ1A HBE1 RPS3A RPS7 LAD1 HSPD1 CD59 CSTB SCOC CALM3 MRPS21 SNU13 BET1L NUTF2 LAMTOR2 VMA21 CSTA DYNLT1 RPL31 MCRIP1 ATP5IF1 PCBP2 S100A6 COA6 HSPB1 RPLP2 NDUFC2 H1-2 PSMG3 NDUFA11 HMGA1 RPL35A PRDX6 FKBP1A C11orf98 TXN HNRNPCL1 NDUFS5 SPCS1 ARF3 DDX39A VAMP3 PCBP1 CBX5 B2M RPL18 LSM8 SARNP MRPL53 CYCS YWHAZ S100A13 IARS1 MYL12B NPM1 COX7A2L RACK1 COX5A RPL23 CHMP2B RPL18A TUBB4A S100A16 PRDX1

Column: 13045_2022_1388_MOESM4_ESM.xlsx-Table_S19-Unnamed_12
Genes (262): RPS25 RPL22 UBE2V1 RPS10 NDUFB4 COX20 PPP1R18 MAP4 HMGA2 H2AZ2 ELOB RPS7 SYNJ2BP RAB2A RPS14 GNG12 ISG15 NDUFA6 RBMX CYCS CSTB CBX5 RPS4Y1 MYL6 SH3BGRL3 MRPL32 UBE2N RPL23A NUCKS1 AP2S1 TPI1 RPS20 ANXA2 RAP1B LYZ PLAUR SNRPD3 RAMAC RPL35 MRPS23 MRPS24 LSM4 POLDIP3 PRDX1 HMGN4 GFAP IFITM2 TOMM34 PDIA6 COX5B HSPB1 PPFIBP1 TBCA BET1 S100A2 YWHAZ ATP5F1D OCIAD2 XPO1 H3Y2 HNRNPH1 LASP1 ORMDL1 RPS9 PEA15 RPS24 H2AC25 PABPC4 RAB10 DNAJB1 TOMM20 ATP5F1A FBF1 PIN4 OSTC RPL35A SNRPD2 DDA1 RPS8 RPL30 UBE2D3 RPL10A PDCD5 PFDN6 MRPS12 VDAC1 DDX3X PAM16 PRDX5 LSM3 NME1 LGALS1 RPL17 PUF60 RBM3 BDP1 RACGAP1 TMEM35B H2AC21 FKBP2 RPL11 HSPA5 SSBP1 RPL21 CALM3 H2AC14 FAM162A MCCC1 FIS1 RPS16 ARMC8 RPL3 RPL15 EIF4A1 ARHGEF2 SNRPD1 PPP1CA RPS18 LRRC7 RPS12 HSPA4 MGST3 MACROH2A1 CRABP2 NPM1 SNRPB HSP90AB1 RPL34 MAGOH TMEM230 CUTA CCDC59 RPL28 SRSF8 GAPDH RPS6 POLR1D SLC25A6 RPL27A ACOT13 PFDN4 UBE2D1 EEF1A1 PFN1 HNRNPU LAMTOR1 SNU13 PFN2 LYRM7 SELENOH RPL38 DSTN GNAI2 NOP2 HNRNPK LMO7 G3BP1 HMGA1 PKM EEF1D RAB11A ACTB WDR36 NUCLEOLIN NME2 TUBA1A RPS19 RPS27A RPL23 CISD2 RPL36 ALB XRN2 TIMCC MYDGF RPL14 TRMT112 RPL13 MIX23 RPL36AL MRPS28 SRP14 GPD1 HSPA2 RPS26 RPL4 CCDC124 SSR4 DBN1 LGALS8 PDRG1 PLGRKT ATP6V1G1 RPL7A H2BC18 LUZP1 MYH9 TUBB4B PPIA SRSF3 FABP5 MYO1C MRPL14 HNRNPA1 RPS11 EIF5A2 RPL31 MYL12B HNRNPC RPS23 UQCC2 CIRBP DCD H1-0 VDAC3 ENDOG COTL1 SNAPIN DUSP23 PPP1R12A MRPS16 GNB1 RPS3A H1-3 COX4I1 RPS13 RPS3 YBX1 RPL29 HMGN3 UQCRC2 GOLGA7 PAWR MTDH CNPY2 TSPO CHRAC1 RPL22L1 MGST1 MRPL50 RBM14 SRSF7 MGST2 MMGT1 CFL1 TUBB PFDN5 HNRNPM RPLP2 HSP90AA1 NDUFA13 RPS15A SNAP23 RPL26 CBX8 PTMA MAP1LC3C SF3B6 GTF2F2 NDUFA7 ENO1 EDF1

Column: 13045_2022_1388_MOESM4_ESM.xlsx-Table_S20-Unnamed_10
Genes (101): H1-3 CSTB FAM241B RPS14 CYCS DDT TRMT112 RPS27L ELOC RPL21 LSM8 RPS25 PSMG3 TIMM13 RPS23 F5 RPL37A RPS12 LAMTOR1 DBN1 ATP5IF1 PHF5A TMOD2 H2AZ2 UQCRB RPP14 MRPL57 PFN1 COX7A2L SH3BGRL2 H2BC21 RPL26 VIM RPL35 RPL4 SSBP1 RPL35A ALB EEF1A1 RPS3 NDUFA13 LIMA1 LSM7 RPL19 PPP1R18 MYL12B SRSF3 RPSA HNRNPA1 SEC61B VMA21 DDRGK1 MRPL53 RPS8 RPL8 PAWR RPS28 SNRPA MYH9 NDUFA11 RPL18 ATP6V1F XPO1 COX5B RPLP2 RPS27A MYCBP RPL14 RBMX GLRX5 RPL38 SLIRP GNAT3 RPS7 MYL6 HNRNPM LGALS1 TXN MGST3 RPL13 SUB1 COX5A SH3BGRL3 PCBP2 H2AC20 NDUFB3 S100A16 NDUFC2 RPA3 HBE1 RPL31 ATP5MF RPS18 TXNDC17 MRPL55 RIDA RPL24 GNB4 PTPN9 DNAJC19 ACTB

Column: 13045_2022_1388_MOESM3_ESM.docx-4-qRT-PCR_primers_for_tRFs
Caption: from 10 CRC patients and 10 healthy controls to small RNA sequencing (Additional file **3**)  Additional file 3. Table S1-1: Basic characteristics of patients who provided tissues and plasma exosomes for transcriptome sequencing and small RNA sequencing. Table S1-2: Basic characteristics of healthy controls who provided plasma exosomes for transcriptome sequencing and small RNA sequencing. Table S2: Clinical information of CRC patients who provided tissues for validation. Table S3: Clinical information of CRC patients who provided plasma exosomes for validation. Table S4: Primers and probes were used in this study. Table S5: Sequences of siRNAs and mimics or locked nucleic acids (LNA) were used in this study. Table S6: Antibodies were used in this study
Genes (18): CHD2 IL13 ANG CD163 CXCL3 ALKBH3 CD68 MRC1 LGALS1 IL10 MDM2 TRDMT1 LAMA3 IL17C MMP9 MIF AGO2 ITGA10

Column: 13045_2022_1388_MOESM3_ESM.docx-6-Protein_name
Genes (11): CD68 GAPDH MIF LGALS1 ANG MRC1 CD9 TRDMT1 ALKBH3 TSG101 AGO2
